Paper: PMC5704541
Source: Rummagene, which extracts columns of genes from supplementary tables. Genes are given as human symbols even where the study used another organism, and not in the table's order.

Column: 13046_2017_638_MOESM4_ESM.xlsx-all_possible_base_substitution-ATP6
Caption: we first stored all the calibrated base substitution frequencies in a file (Additional file **4**)  All possible base substitution in mRNA coding regions of mtDNA. (XLSX 1519 kb)
Genes (13): MT-ATP6, MT-ATP8, MT-CO1, MT-CO2, MT-CO3, MT-CYB, MT-ND1, MT-ND2, MT-ND3, MT-ND4, MT-ND4L, MT-ND5, MT-ND6
